Gene lists read by software from the paper's tables and supplementary files (Rummagene). Names were converted to human gene symbols, whatever the organism studied; row order is not kept.

Genes (13): CYP1B1 EPHA10 EPHA2 EPHA4 EPHA5 EPHA6 EPHA7 EPHB3 GNA14 HOXD13 PTPRM SKP2 TP73
Column: v1.xml-Table_2-Unnamed_0

Genes (11): CYP1B1 EPHA10 EPHA2 EPHA4 EPHA5 EPHA6 EPHA7 EPHB3 GNA14 HOXD13 PTPRM
Column: v1.xml-Table_4-Unnamed_0

Paper: PMC3947930
